Paper: PMC7990936
Gene lists read by software from the paper's tables and supplementary files (Rummagene). Names were converted to human gene symbols, whatever the organism studied; row order is not kept.

Column: 41598_2021_Article_85544.nxml--Gene_symbol
Caption: Half of the top **1**  Top 10 genes of most important nodes within Major Depressive Disorder (MDD) data. Ranking was derived via the nodes betweenness of centralityFHL1NCK2MTORCEP170PRKCZEIF3MEIF6VPS35SAP130KLHDC4
Genes (10): CEP170, SAP130, VPS35, EIF3M, KLHDC4, NCK2, FHL1, MTOR, EIF6, PRKCZ
